Gene lists read by software from the paper's tables and supplementary files (Rummagene). Names were converted to human gene symbols, whatever the organism studied; row order is not kept.

Genes (61): ARL8A BMP2 CCNB1 CCNE1 CEACAM5 CLDN6 DPPA4 DRAP1 DSP ECM1 EIF1AX EIF2S1 EPRS1 FGF13 FGFR4 FOXD3 GABRB3 GAPDH GATAD1 GBX2 GJA1 HELLS HRAS HSD17B11 HSPE1 IFITM2 IMPDH2 ITPRID2 KPNA2 KRT18 LAMC1 LIN28A MAD2L2 MCM5 MORC1 NASP PAX8 PGR PIK3CA PPAT PRKDC PTP4A1 PTPN11 PUM1 RALA RB1 RBM14 RPA3 RPL4 RPL7A RPLP0 SMAD7 SPATA13 STAG2 TOP2A TRNAU1AP UTF1 VRK1 WT1 ZFP42 ZNF165
Column: pone.0062135.s005.xls-Hoja1-gene
Caption: 6 (e.g. GABRB3, LIN28, ZFP42, TOP2A, and RPL), as shown in Fig 2 and **Table S2**  Gene list constituting the totipotency signature (TS). Gene name, description, cell localization, and main and specific function in the cell are also specified. Normalized data values for each category, single blastomeres from day-3 embryos, ICMs from blastocysts, hESCs derived from single blastomeres, and hESCs derived from ICMs. Normalized data are log-transformed expression values. The criteria for statistically significant values was a p-value cutoff of <0.05.(XLS)  Click here for additional data file

Genes (263): ABCG2 ABL2 ACTB ACVR2A ACVR2B AKT1 APC AR ARHGEF18 ARL8A ATM BCL2 BCL2L14 BMP2 BMP4 BRCA1 BUB1 BUB1B CAV1 CCNB1 CCND1 CCNE1 CCNF CD34 CD44 CD9 CDC25A CDCA2 CDH1 CDKN1A CDKN2A CEACAM5 CENPF CER1 CHEK2 CLDN6 CLDN7 CRABP1 CRABP2 CRIPTO CRMP1 CTNNB1 CXCL12 CYP26A1 DAB2 DIAPH2 DNMT3A DNMT3B DNMT3L DPPA4 DPPA5 DRAP1 DSP DUSP6 ECM1 EEF1E1 EGFR EI24 EIF1AX EIF2S1 EIF5B ENG EP300 EPHA1 EPRS1 ERBB2 ESR1 ETV4 FGF13 FGF2 FGF4 FGF5 FGFR1 FGFR2 FGFR3 FGFR4 FN1 FOS FOXD3 FOXH1 FRAT2 FZD2 FZD5 FZD7 GABRB3 GAL GAPDH GAS6 GATA2 GATA3 GATAD1 GBX2 GDF3 GJA1 GJC1 GPC4 GTSE1 HDAC1 HDAC2 HELLS HGF HMGB1 HMGB2 HRAS HSD17B11 HSPB1 HSPD1 HSPE1 ICAM1 IFITM1 IFITM2 IFNG IGF2R IL17RA IL6 IL6R IMPDH2 INHBE ITGA5 ITGA6 ITPRID2 JAK2 JUN JUNB KIF4A KIT KLF2 KLF4 KPNA2 KRT1 KRT18 KRT8 LAMC1 LAMP2 LEFTY1 LEFTY2 LIN28A MAD2L2 MAP3K3 MAPK1 MAPK3 MAPK8 MCM10 MCM5 MDM2 MDN1 MKI67 MME MMP2 MORC1 MRPL15 MSH2 MUC1 MUC15 MYC NANOG NANOS1 NASP NCKAP1L NCOR1 NES NFKB1 NME2 NODAL NOTCH1 NPM1 NR5A2 NR6A1 NUMB ORC1 ORC2 PAX8 PCNA PEG3 PGR PHGDH PIK3CA PIK3CG PIM2 PITX2 PLK1 POU2F1 POU3F3 POU5F1 PPARD PPARG PPAT PRKDC PTEN PTGS2 PTP4A1 PTPN11 PUM1 PUM2 PYGB RALA RARA RB1 RBM14 RBM39 RELA RHPN2 RIF1 RPA3 RPL14 RPL19 RPL24 RPL32 RPL4 RPL6 RPL7 RPL7A RPLP0 RPS24 RRAS2 RUVBL1 SALL2 SALL4 SCD SET SIN3B SMAD1 SMAD2 SMAD3 SMAD4 SMAD5 SMAD7 SOX2 SOX4 SPATA13 SPP1 SRRM1 SSB STAG2 STAT1 STAT3 TEAD1 TEP1 TERF1 TERF2 TERT TFCP2L1 TGFB1 TGFBR1 TGFBR3 THY1 TNF TOP2A TP53 TPRKB TRNAU1AP USP9X UTF1 VAV3 VEGFA VIM VRK1 WNT5A WNT6 WT1 ZFP42 ZIC3 ZNF165
Column: pone.0062135.s004.xls-Hoja1-Gene
Caption: involved, as well as their relative expression in the models investigated is presented in **Table S1**  Gene list of the Undifferention Network Signature (UNS). Genes were added for their high interaction ratios and the databases used are indicated. Gene name, description, cell localization, and main and specific function in the cell are also specified. Normalized data values for each category, single blastomeres from day-3 human embryos, ICMs from blastocysts, hESCs derived from single blastomeres, and hESCs derived from ICMs. Normalized data are log-transformed expression values. The criteria for statistically significant values was a p-value cutoff of <0.05(XLS)  Click here for additional data file

Genes (107): ACVR2B AKT1 AR ARHGEF18 BCL2L14 BRCA1 CAV1 CCND1 CD44 CDH1 CDKN1A CENPF CLDN7 CRABP2 CRIPTO CRMP1 CXCL12 CYP26A1 DNMT3A DNMT3B DPPA5 DUSP6 EGFR EI24 EIF5B EPHA1 ERBB2 ESR1 FGF2 FGFR1 FN1 FOS FOXH1 FZD2 FZD5 FZD7 GAL GAS6 GATA2 GATA3 GJC1 GPC4 HGF HMGB1 HSPD1 IFITM1 IFNG IGF2R IL17RA ITGA5 ITGA6 JUN KLF4 LAMP2 LEFTY1 LEFTY2 MAP3K3 MAPK3 MDN1 MKI67 MME MMP2 MSH2 MYC NANOG NES NME2 NOTCH1 NR5A2 NR6A1 PHGDH PIM2 POU2F1 POU3F3 POU5F1 RARA RELA RPL14 RPL19 RPL24 RPL32 RPL6 RPL7 RPS24 RUVBL1 SALL2 SCD SET SMAD3 SOX2 SOX4 SPP1 SSB TEAD1 TERF1 TERT TFCP2L1 TGFB1 THY1 TNF TP53 USP9X VAV3 VIM WNT5A WNT6 ZIC3
Column: pone.0062135.s007.xls-Hoja1-gene
Caption: The complete list of the 107 genes constituting the hESC signature is detailed in **Table S4**  Gene list constituting the in vitro pluripotency signature (IVTPS). Gene name, description, cell localization, and main and specific function in the cell are also specified. Normalized data values for each category, single blastomeres from 6- and 8-cell embryos, ICMs from blastocysts, hESCs derived from single blastomeres, and hESCs derived from ICMs. Normalized data are log-transformed expression values. The criteria for statistically significant values was a p-value cutoff of <0.05.(XLS)  Click here for additional data file

Genes (20): ABCG2 ACTB DNMT3L EEF1E1 EP300 ETV4 GDF3 GTSE1 HDAC1 HMGB2 HSPB1 IL6 KIF4A KRT8 MCM10 MUC15 NFKB1 ORC1 PPARG SMAD4
Column: pone.0062135.s006.xls-Hoja1-gene
Caption: HMGB2, the heat shock protein HSPB1, and the transcriptional regulator EP300 (Fig 2 and **Table S3**)  Gene list constituting the in vivo pluripotency signature (IVVPS). Gene name, description, cell localization, and main and specific function in the cell are also specified. Normalized data values for each category, single blastomeres from day-3 embryos, ICMs from blastocysts, hESCs derived from single blastomeres, and hESCs derived from ICMs. Normalized data are log-transformed expression values. The criteria for statistically significant values was a p-value cutoff of <0.05.(XLS)  Click here for additional data file

Paper: PMC3629124
